Paper: PMC12552950
Source: Rummagene, which extracts columns of genes from supplementary tables. Genes are given as human symbols even where the study used another organism, and not in the table's order.

Column: mmc1.docx-4-Gene_Symbol
Genes (49): NMB, PDGFB, CRY2, NLRP3, TNFRSF11A, FCGR2B, KLKB1, STK11, RPS6KA1, TFF3, SFTPD, PIK3C2A, DPP9, CXCR1, CSF3R, EFEMP2, GPBAR1, EP300, TNFRSF1B, ODC1, BTN3A2, SIGLEC6, MMEL1, ERN1, CTSH, FFAR3, NCOR2, C4B, KLK1, TNFRSF14, CD70, MAPK9, IL18RAP, PTK2B, CD109, IL1RN, ADORA3, ALPL, ENG, PRSS53, CXCR2, PPIF, ADM, FYN, SPARC, FKBP1A, LILRA6, JAK2, ICAM2

Column: mmc1.docx-4-Ensembl_ID
Genes (50): TMIGD3, BTN3A2, TFF3, CRY2, ODC1, NLRP3, DPP9, KLKB1, RPS6KA1, SPARC, NMB, PTK2B, ERN1, FKBP1A, PIK3C2A, FYN, ENG, FFAR3, CXCR1, CD70, HLA-A, PRSS53, ALPL, PDGFB, CXCR2, MMEL1, FCGR2B, TNFRSF1B, SFTPD, CD109, LILRA6, PPIF, EP300, MAPK9, SIGLEC6, C4B, GPBAR1, IL18RAP, STK11, JAK2, NCOR2, ADM, TNFRSF11A, ICAM2, TNFRSF14, CSF3R, EFEMP2, IL1RN, KLK1, CTSH
